Gene lists read by software from the paper's tables and supplementary files (Rummagene). Names were converted to human gene symbols, whatever the organism studied; row order is not kept.

Genes (261): INPP5B PPP1R16B PTPN22 LPIN1 PPM1M INPP5J INPP5E MTMR2 EPM2A DUSP21 INPPL1 MTMR4 DUSP23 PPP1R9B BPNT1 PTP4A2 ACP2 LPIN3 PTP4A1 PTPRD INPP1 G6PC2 PPP1R7 MINPP1 PPP1R3D PPTC7 TPTE DUSP12 SACM1L ILKAP PTPN21 MTMR12 SSH2 PPP1R11 DUSP8 PLPP4 FBP2 PDXP PTPRO PPP1R3B FAN1 EYA3 MTMR14 PTPN12 CTDSPL ENOPH1 PTPN13 G6PC1 PGAM1 MTM1 OCRL UBASH3B PPM1F BPGM DUSP2 PTPRN2 PTPN14 PLPP1 DUSP1 PPP5C PPM1D TIGAR PPM1L INPP4B INPP5A PPP1CC SSU72 PHOSPHO2 PTPRF DUSP19 SGPP1 PPP3CB PPM1N SBF2 PTPRM IMPA2 PTPMT1 FIG4 RPAP2 MTMR10 PTPRA EYA2 RNGTT CTDSPL2 PTPN1 NT5C2 PPP6C DUSP4 CDC25C PHLPP1 PLPPR5 ALPP PMM1 DUSP22 PPP1R3F DUSP6 PPP2CA INPP5K NT5DC1 PPP1R12B CTDP1 PTPRG PTPN9 PPP1R15A PPP1R1A EYA4 PTPN7 PPP1CA G6PC3 PPP1R21 PGAM2 PTPN23 CTDSP1 TNS1 PPP1R8 MTMR9 PPM1E LPIN2 PPM1A PLPPR3 PSPH ALPI INPP5F DUSP18 PPP1R12A PTPN2 SGPP2 PPP1R15B PPM1B EPHX2 NT5C3A SBF1 PPP2CB ACP6 PPP1R14A PTPRT PLPPR2 DNAJC6 PGP PPP1R14C SSH1 PFKFB1 PTPN18 CDC25A PTPRH PLPP6 PPP1R2 PPP4C PTPN4 PPP1R9A PPP1R18 PHLPP2 MDP1 PNKP MTMR6 PTPRR PPP1R12C ALPL PGAM5 NT5E FBP1 STYXL1 PPP1R16A NT5C PPP1R14D PPP1R1B PTEN DUSP5 SSH3 PLPP5 PLPP3 PPP1R3A PPM1G PPP1CB PPP3CC DUSP16 IMPA1 NANP PPP1R10 INPP4A DUSP3 STYX PPM1H DUSP10 PPM1K PPEF1 PHOSPHO1 PHPT1 MTMR7 PPP3CA PTPN11 DUSP9 PUDP UBLCP1 PTPRC PTPN3 PFKFB4 CTDNEP1 SYNJ2 DUSP28 CDC14B MTMR8 CDC25B DUSP14 PPP1R1C ACP1 PTPN6 MTMR1 PDP2 PPP1R13L PTPRE PPM1J NT5C1A PPP1R13B SYNJ1 CDKN3 PFKFB3 PTPRN INPP5D PTPRU PFKFB2 PTPRZ1 PTP4A3 NT5C3B PPP1R14B PLPPR4 EYA1 PTPN20 ACP3 PPEF2 PTPRS PXYLP1 DUSP29 PTPRJ CTDSP2 PLPP2 ACP5 LHPP TNS2 PPP1R17 PPP1R3E NT5M DUSP11 DUSP26 PTPRB PTPDC1 BPNT2 PTPRK ALPG PDP1 DUSP7 NT5DC3 PLPP7 DUSP15 MTMR3 PPP1R3C ACP7 PTPN5 NT5DC2 MTMR11 CDC14A
Column: 12672_2025_3454_MOESM2_ESM.xlsx-Sheet1-Gene_name; 12672_2025_3454_MOESM8_ESM.xlsx-FANTOM_Correlation-Supplementary_Table_S2_Gene_gene_expression_correlation_matrices_for_phosphatases_across_FANTOM_dataset; 12672_2025_3454_MOESM9_ESM.xlsx-FANTOM-Supplementary_Table_S3_Correlation_matrices_showing_co-expression_patterns_of_phosphatase_genes_across_tissues_in_FANTOM

Genes (265): IMPA2 PPP1R9B PTPRA PPP1R14D MTMR10 NT5E PTPMT1 CDC25B INPP5E STYXL1 PPP1R2 INPPL1 PHOSPHO1 PTPN5 PTPN2 PFKFB1 PPEF2 PLPPR5 CTDNEP1 PPP1R12C PPP1R21 PTPN4 PPP3CC PGAM5 DUSP1 NT5DC3 NT5C MTMR1 EPHX2 PTPN12 NT5M DUSP26 PTP4A3 NT5DC4 PPP6C ACP2 FBP2 DUSP9 INPP5D RPAP2 PPP4C NANP PTPDC1 PPP1R3D FBP1 ENOPH1 PTPRR PLPPR2 PGP PPP1R12A MTMR9 PPP1R10 ILKAP DUSP8 EYA3 PTPRK PTPRN PPP3CA PTPN21 PTPRH PPP1R1C EYA4 BPGM PTP4A2 PPEF1 PPP1R14B PPM1D PPM1B DUSP15 DUSP10 CDC25A CTDSPL PPP1R7 DUSP23 MINPP1 SACM1L DUSP28 PLPP6 MTMR8 CDC25C G6PC1 PPM1E DUSP16 INPP5J PPP1R3E FIG4 PPP1R11 PTPRS ACP5 PXYLP1 TPTE2 PPP1R1B DUSP22 PPP1R15A TIGAR PPP1R18 PTPRO CDKN3 PTPRF SYNJ1 MTMR2 CTDSP1 PPP1R3B PPP1R16B PMM1 DUSP29 PPM1G PGAM4 PPP1R3A PLPPR3 PPP1R13L PPP3CB PTPN18 PPP1R15B PHPT1 PLPP1 IMPA1 PTPRC SSH3 PDXP ACP3 MTM1 FAN1 PPP1R12B BPNT2 MTMR3 INPP4B PTPRG PPP1R14C PTPN9 NT5DC1 PFKFB3 PLPP2 PHOSPHO2 DUSP2 PPP1CC CDC14B PPM1F DUSP18 PTPN22 PPTC7 INPP5A PSPH PUDP PTPN14 SSH1 SGPP2 PPP1R16A PTPRU CTDSP2 TNS2 EYA2 PTPN1 SBF2 PPM1L PTPRJ MTMR14 PPP1CB TNS1 NT5C3B UBASH3B CDC14A PNKP MTMR11 PTEN MDP1 ACP4 PFKFB2 SSH2 PPP1R9A NT5DC2 LPIN1 PTPRT PTPRE PLPP3 PTPRZ1 DUSP4 OCRL LPIN3 PTPN13 ALPG RNGTT PTP4A1 G6PC2 DUSP3 NT5C2 INPP4A PHLPP2 PPP1R8 PTPN6 PPP2CB PTPN3 PPM1K ACP1 DUSP5 PPP1R17 PFKFB4 PTPN7 ALPL PPM1N MTMR12 INPP5K SSU72 PTPN23 LPIN2 PTPRN2 PDP2 CTDP1 INPP1 STYX DUSP19 LHPP PGAM2 DUSP21 PHLPP1 ALPI PPP1R14A MTMR4 SBF1 PPP5C UBLCP1 DUSP12 PGAM1 PPP1R3F ALPP PPP1R13B TPTE PTPN20 DUSP14 PPP1R3C PTPN11 G6PC3 DUSP6 NT5C1A PPM1A PDP1 PLPP7 PLPPR4 PTPRM MTMR7 PPM1M PPM1J INPP5B DUSP7 PPP1CA PPM1H PLPP4 INPP5F PPP1R1A EYA1 ACP6 NT5C3A PPP2CA PTPRB DNAJC6 CTDSPL2 SYNJ2 EPM2A DUSP11 BPNT1 PTPRD PLPP5 ACP7 MTMR6 SGPP1
Column: 12672_2025_3454_MOESM3_ESM.xlsx-GTEx-Gene_name; 12672_2025_3454_MOESM4_ESM.xlsx-Sheet1-Gene_name; 12672_2025_3454_MOESM8_ESM.xlsx-GTEx_Correlation-Supplementary_Table_S2_Gene_gene_expression_correlation_matrices_for_phosphatases_across_GTEx_dataset; 12672_2025_3454_MOESM8_ESM.xlsx-HPA_Correlation-Supplementary_Table_S2_Gene_gene_expression_correlation_matrices_for_phosphatases_across_HPA_dataset; 12672_2025_3454_MOESM9_ESM.xlsx-GTEx-Supplementary_Table_S3_Correlation_matrices_showing_co-expression_patterns_of_phosphatase_genes_across_tissues_in_GTEx; and 1 more

Genes (266): PPM1L PDP2 INPP5B PPP2CA PPP1R12C MTMR1 PPP3CC DUSP15 TPTE2 PPM1H PTP4A1 INPP5D PGAM5 PPM1D ILKAP MDP1 PTPRA PPP1R12B PTPRR NT5C1A STYX FIG4 ACP1 SGPP1 INPP4A PGP PXYLP1 CTDSPL2 PLPP1 MTMR8 PPM1M PPP6C DUSP13B ALPP PPM1K PTPN23 ALPL PLPPR4 PNKP DUSP5 INPP5K PTPRU UBLCP1 PTPN2 PTPRN MTMR10 G6PC2 MTMR14 MTM1 PPP5C ALPI ACP6 PTPRJ PPP1R12A PPP1R17 ACP2 TIGAR PPP1CC PPP1R21 CDC25A PLPP3 NT5E PLPPR2 MTMR2 INPP4B PTPN3 DUSP18 NT5M PPM1J PUDP PLPPR5 PPP1R14D RNGTT DUSP4 EYA1 PPP1R8 ACP4 PTPN9 DUSP1 PDP1 NT5C3B OCRL DUSP3 PTPN21 PHLPP2 FAN1 ACP3 LPIN1 PPM1G MTMR12 PTPN18 PGAM2 CTDNEP1 INPP5J PPP1R18 PPP1R9B DUSP28 INPP5E PGAM4 PPP2CB BPGM SSH1 PPTC7 PLPP4 DUSP9 LPIN3 PPP3CA LPIN2 DUSP21 PPP1R1A PTPRT MTMR6 G6PC1 PPP1R13B PPP1R3A G6PC3 CDC14A EYA3 PHOSPHO1 DUSP6 PPP1R16B PTPN1 PTPN13 DNAJC6 BPNT1 PPP1R1C RPAP2 INPP5F CTDSP2 NANP PHPT1 INPP5A PLPP5 CTDSP1 PPP1CB PTPRE PPP1R3B NT5DC4 PTPN12 DUSP23 DUSP8 PTPN22 NT5DC3 PPP1R7 PPP1R11 DUSP12 PHOSPHO2 PPP1R3C PTPRF PFKFB3 SSH3 PTPN7 PLPP2 NT5C2 PPP1R15A CTDP1 PTPRD PTPN11 PFKFB4 PTPRG PPP1CA TPTE NT5DC2 ACP5 MTMR11 PPM1N PPP1R14B PPP1R3F LHPP NT5C3A PTPN5 DUSP26 PPP1R3D PTPN4 CTDSPL SYNJ2 EPM2A PTPN20 PPM1E DUSP10 BPNT2 DUSP11 NT5DC1 PPP1R16A PPM1F EYA2 PPP4C SSU72 PSPH PPEF1 PPM1A NT5C SBF2 MINPP1 PLPP6 PLPPR3 PTPRC PTPRB MTMR7 PPEF2 PTPRM PTPDC1 TNS1 CDC14B FBP1 PPP1R14C ENOPH1 DUSP19 PPP1R2 ALPG MTMR9 SACM1L SSH2 PPP1R15B PPP1R14A INPP1 PTPN6 PPP1R13L PPP1R1B DUSP14 PFKFB1 STYXL1 PTEN PTPMT1 DUSP22 PDXP PTPRZ1 PLPP7 CDKN3 PTPRH ACP7 TNS2 PPP1R9A MTMR4 PTPRN2 DUSP2 PPP1R3E PHLPP1 PGAM1 MTMR3 PPP1R10 CDC25B PMM1 UBASH3B PTP4A3 PTPRS PTPRK EPHX2 PTPRO PTP4A2 SGPP2 DUSP16 SYNJ1 PPM1B FBP2 CDC25C DUSP29 IMPA2 EYA4 INPPL1 PPP3CB PTPN14 DUSP7 IMPA1 SBF1 PFKFB2
Column: 12672_2025_3454_MOESM5_ESM.csv--Gene; 12672_2025_3454_MOESM5_ESM.csv--Gene_Symbol

Genes (1226): ATF4 INSM2 FAM81A MRI1 CTAG1B STK38 CALM3 RGS4 DNAJC6 ASPN CCNE1 PHLPP2 EGF PLPP5 RAB29 SBK2 B3GALT6 FBXO38 HIF1AN CSMD3 MAP2K4 CD72 VCL NDUFS3 MAPRE1 ATP4A MTCH2 PRICKLE3 PPP1R1B PLPPR2 CHKA MYH9 MAPK13 IPMK TP53 PADI4 TALDO1 TLX1 PRKG1 TUBA1B SMAD2 AZGP1 ENOPH1 PAX3 PKM PPM1E PTPN4 CHKB GUCY2F FCGR2B SF3B4 IL1RAP PIK3CA CLINT1 SKP1 ANAPC5 DUSP23 CYP2J2 PPFIA3 PTPRCAP IYD PPP3R1 DGAT2 PPP1R3A PI4K2A PIP5K1A ACER3 MEPCE MTM1 TSHB PDIA3 PDLIM4 PARL OCRL SLC30A7 DACH1 PPP1R12C CCNB2 MTMR3 FAM20B CMTR1 ITSN1 ABCC9 CAMK4 FLNC PNKP EGR1 DUSP28 NT5DC2 KLK2 PLPP4 KIT PPM1M PCYT1A WDR48 OTUD7A JUN HK3 LPIN2 ACP1 GATD1 DPP4 ADI1 ATF7 TKTL1 ATM CERS2 NT5E MRAS NIPAL1 FKBP5 KLKB1 ANKRD52 ANK3 USP1 PSMD11 DUSP26 MYLK PTPRF SNRPA TP53BP2 GAPDH FRMPD2 GPN1 ETNPPL LCK PCSK9 IGBP1 PDK4 CHD1L PPM1G STAT6 RCAN3 PPP1R16B DUSP21 PPM1F NPHS2 LCA5L PTPRH LILRB1 PPP4R2 NEU1 GDAP1 ARIH1 BMX PTPRB MSN POLG2 GMPR2 CSK CDC14B LIG3 PTS USP12 SNIP1 CCDC73 ACHE PSMD2 RHO DXO GRB2 PUDP LRFN5 BIRC5 PPP3CA AOX1 PFKP MED16 RILPL2 SSH1 ADCY1 RB1 LPIN1 DUSP4 NDUFA7 SIRT1 GNG11 PPP1R12B CMPK2 MOGAT2 DCTD PPP1R14A PPP2R5A PPP6R1 POLG PLPP3 CBS YWHAQ PPP1R14C SLITRK2 ZFYVE9 SH3TC2 STAT4 ANKRD28 CD28 SIRT2 CLEC14A XRN2 PDHA2 CMAS TMEM14A MAP3K7 DGAT1 PPM1J NDUFB7 FERRY3 DISP1 CALM1 GRIN2A ATP5MC3 GNGT1 MAPK11 NUDT11 RAB8A TSC1 FEN1 YWHAE POLR2J PPP1R17 PXN NT5DC3 PAX2 PSMC2 TKTL2 SSH3 PGK1 GGT5 CNNM2 ENPP2 AK3 PDK2 CNTN4 KLHL23 ALPI RAC3 PLEKHA1 TCF21 AFG3L2 GYS1 MDP1 CTDSP1 PDP1 DHX35 TGM4 PLPP1 PPP1R3F SGPP1 AGPAT2 NPLOC4 GMPPA ANAPC1 PMPCB BPNT2 FMO5 APPL1 MAPK1 BCKDHB KPNA4 SAG NT5C TIGAR CD47 PPP2CB PGAM1 STYX MIPOL1 KDR YWHAH DUSP10 DTYMK SH3GL3 SSH2 WDR82 CALML4 MET NLGN3 GBA1 PSMD1 TDP1 JAK3 TBCB RSPO2 TMEM44 PLCE1 NT5DC1 PIK3CD PHF3 POLR2B CDS1 INCENP DUSP14 ANKRD44 APLF CYP2C8 ITPKC ESPL1 RBM39 RAB21 GJA8 GHRL CLDN19 OSGEP PTPA ARHGAP29 ITIH4 THNSL1 ACAN HMX3 EMD G6PC3 PCF11 SUV39H1 DNTTIP1 MYOG MRM1 KIR2DL3 CDC37 CUL1 MTMR7 MT-CO2 PEG10 H2AX TEX14 AUP1 PTPRE CTDSPL SHC1 STIMATE PPP4R1 MAGI2 SIX1 ANO7 IFT80 KLF13 DCK PPM1A GPCPD1 KATNA1 RNMT PARD6B CNTN2 APC PTPN23 ZAP70 PTPRC VAPB G6PC2 CHPT1 FLT3LG RAPGEF6 ADK RTN3 LRIT1 WEE2 NDUFS1 UGCG NFATC1 CDH1 UFD1 SYK RILP ACTA1 CSTF2 CNNM3 DUSP6 PPM1D PPP3CB CFL1 DLG1 NHLRC1 CHRND PDXP CYC1 OR10H2 ADD2 ZNF182 EPRS1 TADA2A PTPRS DUSP11 HLA-A GAD2 INPP5J SCN5A KPNA1 C17orf78 GAPDHS CD2AP SSR4 PRICKLE4 PTPRJ TRIM11 C1QBP STAT5A PPP2R2D UPK3A PRICKLE2 ITGA9 EPHX2 DLC1 CERS6 TRPM1 ANK1 ILKAP GNPNAT1 CHAT GGT6 EIF2S1 SRC PPP6C MAPK8IP1 VAPA MLKL WWC3 IMPDH2 FLNA INPP5A NFATC4 RPL17-C18orf32 RNF214 CDS2 PTPN7 PPFIBP1 SH2D1A YWHAG B3GAT3 RIPK1 OSBPL2 ITPRIP BPGM PSMD8 RABGGTB TFAM JAK2 NIPAL3 WDR20 PLEKHN1 GRPEL1 NEIL1 MTMR11 PPA2 PLK1 PPP4C MPI MYO1A HSP90AB1 SH3GL1 GTF2F1 SIX2 SLC30A10 MTMR6 BMP1 IRS2 GOLPH3 PPEF1 DNAJC13 CTNNB1 TCEA1 PPP2R2A CNNM1 ADD1 PFKFB1 ACP7 PMM2 PIK3CG SELENOI BCAR1 BCKDHA FIG4 LRRFIP1 POLR2G ASB4 ANGPTL4 PPP2R5B GPR137C CDIPT SGMS1 MAGEA3 CAMK2G GPATCH2L PLPPR3 DPH6 GAB1 MTOR DUSP19 KIF1C RMDN3 ATP5PB PMM1 CDC25B PHOSPHO1 GYS2 CTSK PPM1B SALL1 CSNK2A1 PPP1R7 TYMP SLC25A4 TRAF2 VAC14 MYLK2 PIKFYVE USP7 NEXN MAPK3 GRHPR PMPCA PTGDR ITPKB SCML2 ASAH1 ITPK1 NDUFS7 PODXL PFKM PPP1R9B MINPP1 ENO1 FZR1 HSPB3 PTPN2 FMN1 CES1 IL17RD RUNX2 NT5C1B-RDH14 PPP1R3B MDM4 PTPRO DEGS2 CERS4 PSMD4 PPP4R3A TTF2 DUSP3 MAPK14 NT5C2 MTMR12 PTEN ARHGEF6 INTS6 CDC16 SGPL1 POLE GOT1L1 DLGAP5 RPRD2 GTF2F2 PDP2 PFKL CDH17 GTF2B PTPRR STEAP2 SDC2 LRATD1 POLR2F YEATS4 PHPT1 RBM20 PTPRD CDKN3 FRAT2 CNNM4 MCF2L2 GRIN3B UQCRC1 AMOT REV3L YWHAZ MOB4 ENTR1 PLK4 PIK3C2B PIP4P1 PSPH PINK1 PTPRZ1 PMS2 MBOAT4 COQ2 SUMO1 PRKG2 CDC25C ENO4 MYO3A KCTD9 SHOC2 PAPSS1 GMPPB CTDNEP1 PTPN9 RAB10 NME2 CSNK2A2 CD22 LATS1 ENPP3 RBL2 TMEM38A CFL2 BCAN CDK4 PHB2 DUSP5 PTP4A2 PPP6R3 LRRC30 ROCK2 NUDT22 FANCD2 PPP2R5E AGL FLNB CDC7 GSN LGALS3 PGAM2 CDC25A PRKACA NT5C3B PTPN21 SIX4 MTMR4 PXYLP1 UQCRB CFAP20DC CNTN3 PPP4R4 TNS1 AGPAT1 AGXT AKT1 FAN1 TAMM41 ATP5MF UBASH3B ZNF215 EYA4 MDM2 SPRY4 NANP CTNND1 DPYSL3 GAB2 PTPRM SHMT1 UBXN2A BGLAP TMEM201 FRZB C1QTNF8 PPP1R16A SMAD3 XRN1 RAB7A FBP2 SYT17 PIK3R2 RAPGEF2 CHEK2 PNPLA3 PPM1N BUB1B PIP4K2A PSMD12 PLCB1 NUDT12 RHOA MYORG SLITRK1 FKBP6 MAP2K7 CD4 TMEM184B PSMC4 PPP2CA PRRC2C EPM2A CTDSPL2 THBS1 BCL9 INPP5D PRIM1 PPP1R13L CDK2 SDSL NANS MDC1 BCAT2 ACP4 NPR3 POLR1F CYP2B6 PTPMT1 SYMPK CARNS1 MTMR1 YRDC PGAM4 C18orf32 PTPN12 PPARA FEM1B RNF122 MTMR10 MDK PPP2R2B SYNJ1 DUSP29 RSPH3 MOGAT3 PTPN5 DBT PTPN13 DLAT ACBD3 MS4A8 DUSP18 PPP1R1A SBF2 JAM3 PRKCA PPP1R8 MAPK9 TPST1 PTPN22 GCH1 DNAJC8 MAPK6 PTPRN2 PLPP7 EGFR SH3GL2 NEDD8-MDP1 KIF1A NT5M PRR5-ARHGAP8 LCP2 PIP4P2 TKT PKMYT1 TSG101 PLPPR4 BLVRB MAPK8 HK2 ATP12A UPK1B TPI1 MTMR14 PPP1R13B PPP1R15B CENPW LMTK2 DSG4 CCT4 MAPK12 NDUFS8 KLK9 POLB TAB1 FSCN1 NBPF3 INPP5K PSMD13 BIN1 ESR1 SEC14L1 KEAP1 CLNK KLHDC1 TYK2 KLK3 SBF1 ALPG REST POLR2D ZC3H15 NT5C1A CDC23 CNEP1R1 NHERF1 GGT7 GPLD1 ZNF442 LYN CHMP4B PCYT1B PGP EYA3 NTPCR ATP6V0A4 EXOC8 ACP3 MYRF PPTC7 SLX4 RPS6KB2 NFU1 ATP4B NFKBIE POLR2C KRT9 PPP1R3D LIMK1 GCK INPP5B PTPN1 PDHB DHX9 GLRX PECAM1 PTPRG STIP1 GNAS ACP5 NFE2L2 AQP9 TGFB1I1 UPP1 OSGEPL1 SIX5 CYP2C9 GFM2 AGRN INPP1 LRRC42 PIP5K1B NEIL2 NRARP CERS5 PRKAA1 PHETA1 PPM1H TTC1 STS XBP1 RFK INPP4A SLX1A CAMK1 PGS1 CNKSR1 ADHFE1 B4GALT7 CPXCR1 ANAPC13 CBFB EPS15 PTPRK COQ7 SAMD14 MAGI1 STX16 INHA ARHGAP11B GPRIN2 MEOX1 HAO1 RNGTT WDR33 H6PD EPHA2 SGO1 PPP2R1A WDR31 SIRPA SGPP2 PDGFRB C19orf33 HAO2 INSR PIGC PCK1 NDUFV2 PDXK PCNX4 HLA-DQA1 CNTN6 GRID2 PPP1R9A PLPPR5 PPP5C PPP2R1B CRLS1 UBLCP1 ERCC6L NPTX1 PREX2 HSP90AA1 RAB5A PHOSPHO2 NRCAM STYXL1 HSD17B12 PLPP2 SGSM2 KRTAP19-5 RRM2B ANAPC2 YAP1 SSU72 VPS35 POLR2A FAM167A FOS CAMKMT TRIP11 NADK DUSP16 MTMR8 STAM2 PTPN6 TNS2 SF3B1 DUSP22 STAT1 KPNA3 MAP3K21 RAB35 RILPL1 IL1RAPL2 DLD PIK3C2A TLN1 MYOZ3 SPHK1 ARAF PTPN14 CCNB1 NMNAT1 CDK6 SYNJ2 TH CLTA TMEM86A PPP1R21 PFKFB3 ROCK1 BLK RCAN1 DVL1 STAT3 AXL CDKN1A SIX6 MAPK7 PPP1R14D PDIK1L MAST2 WASL PRELID1 HEXIM1 NUBP2 IL1RAPL1 MEP1B FOSB PPP1CA PGGHG WWP2 MAP2K3 MOGAT1 MLH1 CDA KNDC1 USP46 TMEM125 UBE2I ERBB2 CPSF3 TEK ACKR5 METTL22 NCAN ACP6 ANK2 TMPO ESPN GPHRB RSPO3 AMPH TNFSF11 PTPN11 SRR PALMD ADA PNP HKDC1 CERT1 SLC38A8 PTPRN PFKFB2 HSPA8 SPRTN TWNK INS FANCI NPDC1 PTPRA PDHX PPP1CC PGAM5 STAT5B PPP1R3C FGD6 DCSTAMP CD8A PRKACG APPBP2 PDPR GDF5 PDHA1 NPHS1 OGA PPP1R11 TPK1 RASSF2 CNTN5 PIWIL1 STRN CCT8 CTDSP2 ENTPD1 UQCRFS1 PKN1 PPP1R12A TXNDC16 WWC1 ATF3 NLRX1 IPPK CDKL5 NPTX2 PPP1R14B DGUOK G6PD STX6 FBP1 GALM ALPP NCBP2 TYR FUNDC1 PTN TAFA3 MTMR9 SSBP1 LEMD2 MYL9 FLAD1 ATP6V0A2 PIK3R1 HGS PTPN20 MFHAS1 PTPN3 N4BP2L1 LACTB NDUFA11 GPAT3 BMPR2 XRCC1 IGFBP2 PRKAA2 ATXN1 GAS7 GYG1 SWSAP1 GMPR PPP3CC FLT3 G6PC1 DUSP2 AKT2 SNX9 MT-CO1 BCL2L1 SNRK PRKAB2 CHEK1 FYN HLA-DRB1 CLTCL1 ENO2 XYLB TP73 DUSP9 TERF2 CALML5 APEX1 GPI DUSP1 CHMP4A ITPKA DUSP12 CPSF2 PLCB4 PGK2 ALPL AANAT PTPN18 MAP3K5 CDC14A TIE1 TK2 LRGUK STBD1 PYGB DUSP8 MYH11 NTRK3 PPP1CB IER2 INPP5E PIK3C3 EXTL2 PLPP6 PPFIA1 PPP4R3B PTK2 DOLPP1 NMNAT2 DUSP15 CDCA2 PACSIN1 ISYNA1 PRKACB CALML3 LRFN4 SHMT2 EFNB1 ATIC CEPT1 NT5C1B INPP4B DACH2 SLC45A3 PPARGC1A STARD13 INPPL1 PSEN2 RPAP2 TRARG1 RACK1 EYA2 P2RX1 ARHGEF7 PPEF2 GPT PFKFB4 EEF2KMT FRS2 FN1 PNPLA2 IRS1 GPHRA SFT2D1 LRRTM4 RHPN1 ALDH18A1 OR51E2 SPOP FKBP4 PTPRU COL9A2 PHLPP1 PDE6D RGS2 LHPP ERI1 PPP1R1C OCA2 VCAN SDS SOS1 PCSK2 ZFTRAF1 GSK3B PPP1R15A LIMS1 STRN3 IMPA1 ZNF211 IMPA2 GLO1 RBM5 LRFN3 CBL MTMR2 FLT4 PPP1R10 RAB6A GHRH PAPSS2 FHOD1 MTHFSD MBP PTPRT LRRC14 NDUFS4 RASIP1 SLC3A1 KIAA1328 TPTE CALML6 MYO6 TIPRL CDK1 TRMT61B ENO3 TMEM259 RNF144B YWHAB PNPLA4 VCP MIOX SGCE PSME3 CDK9 BCKDK PSAT1 HP GRIPAP1 SLC33A2
Column: 12672_2025_3454_MOESM11_ESM.xlsx-Sheet1-Unnamed_2

Genes (1208): PPP2R2D COX4I2 MYO1C MTHFSD FN1 NT5E SLC30A6 POLR2G DUSP10 SYNRG NXF3 NMNAT2 ANAPC1 ALDOA CCNB1 EPM2A MTOR PRKACB CD47 CD22 MOGAT1 THNSL1 RUNX2 CALHM4 AGPAT2 UBC CTDNEP1 ERI1 UBASH3B PDHA2 INPP5J COQ2 FAM20B PTPRB NEIL2 PTK2 COL4A3 MYL9 PTPN5 SLCO6A1 BPGM ENPP1 GAS2L1 AGL PTPN7 FBXO38 SIRT2 STRN3 PPP4R3C DUSP29 KLHL23 MTMR11 CERS6 ANAPC2 GLO1 RSPO3 PLPP2 CDIPT INTS1 GAS7 SHC1 PSMD8 CDK4 ADD2 BUB1B CDC27 SNRK SYMPK FANCD2 NDN CDS2 CALM3 DUSP15 ACP4 LGALS3 NMNAT1 MTCH2 PTPRF MSMB UPK3A AGXT MPI ENO4 SAXO4 ERBB2 KLK2 MTMR1 PLCE1 SMS TSPAN33 SH3TC2 PPP6R1 GAD2 XRCC1 SLC25A4 FLT3LG NRCAM EPM2AIP1 GPCPD1 NIF3L1 CALML4 PPP6R3 SBF1 AK2 MAMLD1 BPNT1 PRMT2 PECAM1 LRRC42 SYNJ2 PPP1R3B TADA1 BIRC5 NT5DC3 PHLPP2 MT-CO3 SYK PPM1D EEF2KMT SSH2 PPP1R14A DUSP18 RAC3 NT5DC4 CDK9 PPP1R3D STBD1 TCEA1 TNFSF11 PTPN3 FAS B3GAT3 YWHAB PPP1R14D DUSP14 LRRTM4 CDH5 MYOG FLNA HDHD5 CHEK2 SACK1D NCAM1 MOGAT3 FEM1B UBLCP1 DNM1L WWC3 MGAT4C TADA2A CDC14B SGPP2 IQSEC3 FMN1 CA10 USP49 PASK DUSP16 PLK4 FBP2 PTPN9 PLPP6 PTPRR EYA2 ACBD3 PPP4R2 SAG GPI PPP2R1A PGM3 PPM1K SBF2 GNAS PSMD6 PPP1R3A SYNJ1 GET3 NPPA PPM1E CEPT1 KCNN4 PTPN13 KLHDC1 UBXN2B WDR5 MT-CO1 PTPN4 HSP90AA1 IRS2 MBP ANAPC10 ARAP1 PPP1R16A PTPN14 CDK5 CFL2 PPP1R1C KPNA2 ADD3 MYL6 PTH PPP1R16B TBCK MAPK14 BCAR1 GPHRB PLPPR4 PLPP4 G6PD PPA2 AFP PDHA1 PSTPIP1 ADA ZFP36 UQCRFS1 POLR2A PDP2 ENPP3 PIK3C2G USP46 WDR31 PINK1 FOXS1 ALDH18A1 GALP CDK6 PPP4R1 NUDT11 TNS2 GPT2 PGAM2 IMPA2 CLTCL1 PPTC7 OPRM1 TMEM120A STAT1 COBLL1 DACH1 SDSL DYNC2H1 SLC45A3 CFL1 PGP CDC7 CALM1 JKAMP CUL2 PTPRM NFATC1 DTNB CERT1 CCNE1 MYLK PTPN20 ANK3 DCSTAMP JAM3 SGMS1 PIK3C3 PPP1R27 PPP2R2A LRIT1 PTS PRKAA2 NT5C DCLRE1A EPHX2 HK2 PGK2 DUSP8 YWHAE PFKFB3 PPP1R13L KMT2A NRARP GALM PPFIA3 DXO DCTD RNGTT UPP1 SLX1A NWD2 NDUFV2 CPE XRN2 SPRY2 TDP1 PSTPIP2 PLPPR5 TGFB1I1 PPP1R14B GYS1 MDM4 RCAN3 AKT3 NDUFV1 TSG101 PTPRK PTPRS INPP5A GPR137C GMPR2 TKTL1 ATM NTRK3 INPP4B ADARB1 TRAF2 GGT6 DUSP9 AK3 INPP1 ATP4A LPIN1 WWC1 RAB29 DUSP28 PTPN23 BMPR2 NAALADL2 AFG3L2 SLITRK3 PPP6R2 PTP4A1 PLPPR3 FMO5 DUSP26 CDCA3 DUSP19 TYMP NLGN3 TSPYL4 HP SIX2 CLTC GAPDH INPP5E NANP STON1 CDC14A CDC37 DLAT GHR PPP2R1B PTPRO INPP5F GCSAM ITSN1 PRICKLE3 CDKN3 MAP2K3 PUDP XRCC4 CLHC1 SLC33A2 KATNA1 OGA TP53 CPSF2 PCMT1 LOC102724197 ANKRD28 MDP1 GPHRA CD2AP PTP4A3 SMIM12 TPTE PLPP1 DLD CCT4 TIE1 ATF3 PTPRU PHB2 G3BP1 HSPA8 FYN GCH1 AOX1 NUDT13 ZC3H15 YWHAQ CDCA2 PHGDH IER2 EPHA2 HAGH FKBP5 PPP1R3E CTAG1B PCYT1B GAB1 ANO7 PREX2 MAGI2 HSF4 MYL12B TLN2 MRM1 DLC1 TGM4 ITPK1 DPP4 MTMR9 CMTR1 PPP2R5A KPNA4 PTPRJ PDHX FRMPD2 STRN4 ETNPPL C19orf33 PHLPP1 BCAT2 ENTPD1 PXN PFKFB4 DUSP11 FCGR2B EMD ILKAP RBM20 CSNK2A2 VCL KIF1A ALG11 PLPP5 PPP1R9A DUSP7 YWHAZ ADD1 ADHFE1 PTGES3 PPP4R3A CYP2C8 MYH11 POLR2J PXYLP1 MAPK11 PIP5K1A ITPKC PTGFRN LATS2 PDXK ANKRD13B PHPT1 NDUFA7 GDF5 TRPM1 PKN1 NAAA BGLAP MBOAT4 NPAS4 CALHM5 EIF1 VAC14 INCENP PPP4R4 IPMK ALPI SYNPO OCA2 PPFIBP1 PPP1R12B PI4K2A ENO3 PPP2R5D TOX4 PODXL ANGPTL4 CDA LPIN2 PDK2 DGAT2 PPP1R10 FANCI CDC25A UGCG CHMP4A TLX1 NPR3 ADGRG6 FOSB PIK3CB PTPRN2 IGBP1 DNAJC6 RASSF8 CDC25C MAGI1 WDR48 PMM2 DHX9 GLRX2 PIK3C2B PDHB PDP1 GNGT1 STAT4 MUC13 SGO1 MYLK2 SH2D1A PTPRZ1 PSAT1 SGCE UBE2T ALPP CCDC152 DNAJC8 MATN3 REST CDC16 DTNA TALDO1 PIK3R1 CTDSPL LIMS1 AGPAT1 LILRB1 OCRL MT-CO2 DBT RAB35 PPM1F ACHE MAPK1 RILPL2 NPHS2 EGFR EYA1 PTPRG PAQR3 NT5C3A CCDC73 PHETA1 ACTA1 PMS2 PRELID1 ATF4 CCDC159 SPRY4 SDC2 PDCD11 PPM1G SOS1 MTMR3 SPOP TAAR1 JUN PIK3R2 ZFYVE16 PFKP ADGRA1 IRS1 APOA2 ACAN PRKAA1 BCKDHA CTNNB1 POLR2B DIPK2B CTSK MECP2 PTPRN CBL KCNE5 ISYNA1 FOS DUSP23 LRFN5 MTMR12 DUSP6 ANK2 TPK1 RHOA PPM1J RAB10 PPEF1 PACSIN1 MTMR2 PPP6C HLA-A PKM NADK ARIH1 LRRC4B PPP1R3C NIPAL3 ACP7 ACP6 GTF2F2 PPP1R8 PTPN11 NHLRC1 VCP PRKAB2 FRS2 ZNF664 POLR2D INPPL1 ASAH1 PLK1 MET CMAS STAT5A PLPP3 APLF ROCK1 NPLOC4 GATD1 PDPR PDK3 HYDIN RAPGEF6 EGF TKT PSMD12 DPYSL3 FAN1 PTPRC GAB2 NEXN NT5C1A PNPLA3 TFAM PTPDC1 CYSLTR1 JAK1 PPP2R2B CHKB H2AX EXTL2 MAP3K7 ATIC LHPP DDHD1 ETFRF1 PDIA3 IGF1R AXL LMOD3 SHISA4 NDUFS8 MROH1 PTPN21 DUSP4 USP12 CLINT1 MTMR8 LPIN3 FAM169A ATP6V0A4 RFK AMOT TICAM2 PTPN1 SEC23IP PTPN6 BLVRB MAPK3 UQCRB IL1RAP SPHK1 PIK3C2A NPHS1 PLCB1 PRKACG PTPRCAP GLTPD2 YIPF6 TRIM26 UBE2QL1 HEXIM1 CDC23 FLNB THEM4 EPRS1 VCAN MYO1A WEE2 PIP4K2A NEU1 MAP2K6 ISG15 MAPK8 SKP1 SLC5A8 ITIH4 JAK3 PFKL PTPRT SPN SLITRK1 DUSP21 NT5M MAP3K21 PGAM1 SHOC2 AZGP1 KPNA1 TP73 OSGEPL1 MAPRE1 PTPN22 DCK STEAP2 STAM2 RNMT NDUFA13 C18orf32 EYA3 LCK CTLA4 SSH3 ADK GNE ALDOB TEK PPP1R11 NFU1 RPL17-C18orf32 SLC37A4 MTMR6 RAB7A MTMR7 PTPA CCNA2 MYO3B PCK1 VILL PPP1R9B MYO6 PCNX4 GRIN2A CTDSP2 OR6C65 SLITRK2 ZAP70 LIMK1 DUSP3 ESPN CYP2J2 PRKCA FHIT MDC1 PNP PIP4P1 CBFB TYK2 ARAF PLEKHA2 HGS DUSP2 TMEM201 CERS5 AMPH IL34 KLRC1 SUPT5H NT5C2 DIAPH1 ACER3 ARL13B LATS1 PREPL PRKG1 DLG1 CALML3 STMN2 MAP2K4 BCAN PPP2R5E PSMC2 HK1 PEG10 RAB21 SLC30A10 POLG LCP1 NEDD8-MDP1 INS RGS4 STAT3 PFKFB2 DNM2 UBE2I XKR6 GHRL ATP5MF HAO2 PGAM5 MTMR10 CSTF2 GRID2 SGPL1 ENOPH1 CLRN3 PLCB4 PNPT1 CNTN2 PPM1M DUSP1 RELA STAT5B PNPLA2 SPTBN4 CERS4 ALAS1 CLNK IL1RAPL1 GTF2B GGT5 CNNM1 MEOX1 SNX7 MAST2 PPP2CA NDUFA11 SFRP4 OSBPL2 TK2 NPTX1 ARHGAP11B YAP1 NT5C3B POLD1 STK35 RBM5 LCA5L VWA5B1 POLR2E IMPDH2 KIT SLX4 ARHGEF7 PPP3CC CAMK2A MED16 GRB2 LYN NTPCR PPP1R15B CNNM3 ILK SHMT2 PTPMT1 STYXL1 USP1 PPP3CB MINPP1 G6PC2 ADGRD1 SHMT1 WDR82 SIRPA MTM1 TWNK AKT2 NT5C1B-RDH14 PPP1CB WDR33 PSMD13 CERS2 PIKFYVE STX16 LRRFIP1 MRTO4 GJA8 HKDC1 HLA-DRB1 KLK9 PTPRE EYA4 GMPPA PMPCA EGR1 SNX9 SH3GL2 FZR1 CCT8 CLIC4 GPT PLPPR1 AKT1 BCKDK STIP1 CD8A PTPRA KPNA3 PIP4P2 POLB INSR DACH2 PHOSPHO1 PGK1 GLRX HMX3 TCAF1 MAP2K7 PGAM4 FUNDC1 LIG3 NT5DC1 PSPH PPP1CC ATP5PB PSME3 TMEM259 PPP1R21 PLPPR2 HSP90AB1 ZFTRAF1 WDR20 CDKL5 MOB4 ANAPC13 PPP1R2 LOC102723407 BNIP3 TMPO PPM1B YWHAH TSC1 PPP1R2C UHMK1 UBE3A CALML6 RHO OTUD7A PLPP7 MIPOL1 BLK PPM1N PPP3R2 PNPLA4 FAM167A PPP1R7 RABGGTB RACK1 TMEM125 CUL1 ESR1 SSH1 CDKN1A STAT6 PPARGC1A UQCC5 SRC CES1 PPP1R14C SRR NME2 WDR35 RPAP2 PPP1R12A MTMR14 PIP5K1C FBXW7 PMS1 MLKL KEAP1 PCYT1A TAFA3 PAX3 TLN1 PPP1R17 NDUFS4 PHOSPHO2 GMPPB SIX1 VPS35 CPSF1 HIF1AN CNNM2 PIGC UPP2 SPAG6 EMILIN1 ACP3 PRKCH PLP1 TBC1D24 PADI4 HK3 NT5C1B BIN1 CAMK2G CDK1 ALPL G6PC1 APIP PRICKLE2 POLR2F CYC1 TTF2 VRK3 NUDT12 USP7 NDUFS1 CSTF3 ENO1 CHAT SF3B1 XRN1 NT5DC2 SIX5 MAGEA3 GRAP2 PNPO SUMO1 CCNB2 PTN LPAR2 PTGDR MAP3K5 CDH1 TK1 PFKM SSR4 NRSN1 GSK3B LARP7 PCYT2 CCDC158 JAK2 FGD6 MTAP ENO2 SMAD3 CMPK2 STRN GTF2F1 SELENOI CHD1L C17orf78 NCBP2 PSMD11 FBP1 MAPK9 ADI1 MSN NOL9 SSU72 MAPK7 CDK2 CRLS1 CYP2B6 TIPRL WEE1 BRAF RNF41 FLAD1 DVL1 RAB8A FSCN1 DUSP22 RSPO2 ZNF182 SH3GL3 DUSP5 PKLR CTXN2 POLG2 VAPB PTPN2 KCNB1 SPHK2 DICER1 FIG4 MDK DGAT1 CHRND MAPK12 UBXN2A PTGES3L-AARSD1 GOT1L1 RAB5A PTEN METTL22 SLC30A8 CHEK1 GYG1 APPL1 CNEP1R1 PRKACA ATP6V0A2 CNTN5 EIF2S1 DRC8 CSMD1 GBA1 EXT2 GGT7 RPL5 IMPA1 CDS1 TKTL2 HAO1 DUSP12 SYN2 CCNE2 ZFYVE9 PPM1A NFE2L2 PNKP CHUK DCX PRICKLE4 INSM1 CNNM4 RILPL1 RCAN1 STYX PCF11 INSM2 DGUOK FGD4 PPARA TAMM41 GYS2 REV3L CD72 AMPD1 HLA-DQA1 NFATC4 AARSD1 PRIM1 RHPN1 ASPN PAX2 EXOSC8 MTMR4 CNTN1 RPSA H6PD PSMD2 FRAT2 NBPF11 UBAP1 PLEKHN1 CEP44 PPM1L CTNND1 PSMD1 CAMKMT B3GALT6 PPP1R18 DTYMK GPAT3 PAPSS1 CARNS1 NEK3 ANKRD62 PPP4R3B RASSF7 ATP4B PAPSS2 CSK INPP5K KRT9 PSMD4 SALL1 CALML5 PPA1 PLCD1 PTPRH CBS PPP1CA BCKDHB OR10H5 YWHAG KLHL3 RAB6A PTPRD INPP5B MYO3A BPNT2 LRIT2 ALPG INPP5D ROCK2 TP53BP2 ITPKB SSBP1 ACP1 PDIK1L BCL2L1 NDUFS7 PPP3CA KLHDC7A PIK3CD G6PC3 PIK3CG PFKFB1 PTP4A2 CTDP1 KLK3 NEIL1 ANK1 CRYZL1 STARD13
Column: 12672_2025_3454_MOESM11_ESM.xlsx-Sheet1-Unnamed_3

Genes (90): PYGM LCT FUBP1 ANO7 FOXO6 TKTL2 AGL GID4 TALDO1 PFKL G6PC3 HSD11B1 HK2 KLK3 TIGAR SLC45A3 KLK2 TKT PC PPP1R3B PFKM CRTC2 ALDOA G6PD ALDOB GPAM PFKP MPI ARMC8 ACP3 ACOT1 PFKFB1 GYS2 MSMB GYS1 ACOX1 HKDC1 FBP1 FUBP3 G6PC2 ACOT2 PCK2 SEMG2 PPP1R3C GBE1 STEAP2 AZGP1 GLYCTK FBP2 TKTL1 ALDOC ZBTB22 KLKB1 GCG AKR1B10 ADPGK PFKFB4 GALM PYGB PYGL SEMG1 HK3 LOC112694756 G6PC1 PFKFB2 ACACA TGM4 RANBP10 HK1 KHK SLC2A2 SLC2A3 PCK1 H6PD GLB1 GCK SLC37A4 ACOT4 PKLR PFKFB3 MLXIPL AKR1B1 DERA RPEL1 SLC17A3 GID8 PGM2 PGD PIP GPI
Column: 12672_2025_3454_MOESM13_ESM.xlsx-Degree_Centrality-Protein

Genes (40): G6PC3 GCG PFKM FOXO6 AKR1B1 ALDOB PGM2 PC PCK1 SLC37A4 SLC2A2 G6PC2 HK3 PYGM PYGL FBP1 AGL HK1 ALDOC HK2 GLB1 GALM ADPGK GPI HKDC1 PCK2 GCK LCT TALDO1 H6PD MLXIPL TKTL1 AKR1B10 DERA PYGB TKTL2 TKT GLYCTK ALDOA G6PD
Column: 12672_2025_3454_MOESM13_ESM.xlsx-G6PC_Interactors-Protein

Paper: PMC12390915
